Paper: PMC12634847
Gene lists read by software from the paper's tables and supplementary files (Rummagene). Names were converted to human gene symbols, whatever the organism studied; row order is not kept.

Column: mmc3.xlsx-H1-Best_Positions
Genes (7): SLC25A5 KRT10 KRT9 KRT1 KRT16 KRT20 RPS17

Column: mmc3.xlsx-Provez_et_al-Best_Positions
Genes (9): CD2 KRT10 GPR17 CD1C KRT1 KRT18 KRT4 CD27 KRT7

Column: mmc4.xlsx-H1-Best_Positions
Genes (5): KRT7 KRT9 KRT4 KRT5 KRT1
